Gene lists read by software from the paper's tables and supplementary files (Rummagene). Names were converted to human gene symbols, whatever the organism studied; row order is not kept.

Genes (10): EFNA4, IGF1R, INSR, ITGAV, ITGB1, ITGB6, LAMA5, LAMB1, LAMB2, THBS1
Column: v1.xml-Table_1-GeneName

Paper: PMC5975206
